Paper: PMC9886283 (part 191 of 238)
Gene lists read by software from the paper's tables and supplementary files (Rummagene). Names were converted to human gene symbols, whatever the organism studied; row order is not kept.

Column: Table1.XLSX-target_module_dn_symbol-Unnamed_148
Caption: Click here for additional data file
Genes (2485): AACS AAR2 ABCB4 ABCD1 ABCF1 ABHD17B ABI2 ABI3BP ABR ACADM ACE ACKR4 ACO1 ACOT13 ACOT8 ACP5 ACSF2 ACSL3 ACSM3 ACSM5 ACTC1 ACTG2 ACTL6B ACTN1 ACTN2 ACTN4 ACTR2 ACTR8 ACYP1 ADA2 ADAM10 ADAM17 ADAM22 ADAM30 ADAMTS1 ADAMTS2 ADAMTS6 ADAR ADAT1 ADCY2 ADGRE5 ADGRL3 ADH5 ADI1 ADIPOQ ADIRF ADK ADM2 ADRB1 ADRM1 ADTRP AFDN AFG3L2 AFTPH AGK AGPAT4 AGPAT5 AGT AHCY AHDC1 AHSA1 AIMP2 AIP AK1 AK4 AKAP5 AKAP7 AKIRIN1 AKR1A1 AKR1B1 AKR1B10 AKR7A2 AKR7A3 AKT1 ALCAM ALDH1B1 ALDH6A1 ALDH9A1 ALDOA ALG5 ALG6 ALOX12 ALOX5 ALPL AMD1 AMOT AMPD1 AMPD3 AMT AMZ2 ANAPC15 ANAPC5 ANG ANK1 ANKRD10 ANKRD12 ANKRD17 ANKRD2 ANKRD26 ANP32E ANXA11 AP2S1 AP3D1 AP4E1 AP5Z1 APAF1 APOD APOO APP APPBP2 APPL1 APPL2 APRT AQP7 ARAF ARAP1 ARAP2 AREL1 ARF5 ARF6 ARG1 ARGLU1 ARHGAP1 ARHGAP10 ARHGAP11A ARHGAP19 ARHGAP24 ARHGAP44 ARHGDIA ARHGEF4 ARHGEF6 ARHGEF7 ARIH2 ARL15 ARL2 ARL4C ARL6IP5 ARMC1 ARMC8 ARMC9 ARMCX4 ARMCX6 ARNT ARNT2 ARPC1B ARPC5 ARPC5L ARSB ARSD ART4 ASB1 ASB9 ASCC1 ASF1A ASGR1 ASH2L ASL ASNSD1 ASPM ASS1 ATAD2 ATAD3A ATF6 ATG4B ATG9A ATMIN ATP10D ATP13A1 ATP13A2 ATP1A2 ATP1B1 ATP1B2 ATP2A2 ATP2A3 ATP2B3 ATP5F1B ATP5F1D ATP5F1E ATP5IF1 ATP5MC1 ATP5MC2 ATP5MF ATP5MG ATP5PD ATP5PF ATP6V0A2 ATP6V0B ATP6V0E1 ATP6V1C1 ATP6V1F ATP8B4 ATR ATRAID ATXN1 ATXN7 AUNIP AURKA AURKAIP1 AVEN AVL9 AZIN1 B2M B3GAT1 B3GAT3 B3GNT2 B4GALT1 B4GALT7 B4GAT1 B9D1 B9D2 BABAM2 BACE1 BACH1 BACH2 BAD BAG3 BAG4 BAG5 BAIAP3 BAK1 BANF1 BASP1 BATF BATF3 BAZ1B BAZ2B BBOF1 BBS9 BBX BCAS1 BCAT1 BCHE BCL11A BCL2L10 BCL7B BCLAF1 BCS1L BET1L BFSP1 BHMT2 BICDL1 BIN2 BIN3 BIRC5 BLMH BLNK BLTP2 BLVRA BMAL2 BMI1 BMP5 BMP6 BMS1 BNC1 BNC2 BOP1 BPHL BRCA1 BRCA2 BRD2 BRD3OS BRD8 BRPF1 BRSK2 BSN BST1 BST2 BTAF1 BTBD3 BTBD8 BTD BTG3 BTN2A2 BUB1 BUB1B BUB3 BUD31 BZW1 C10orf95 C11orf58 C1D C1GALT1 C1QBP C1QTNF1 C1orf115 C21orf91 C2CD5 C3orf18 C4BPB C8orf33 C9orf40 C9orf78 CA11 CA14 CA4 CA8 CABYR CACFD1 CACNA1G CACNA1H CACNA2D1 CACNB1 CACNG2 CACYBP CALCRL CAMK1D CAMK2B CAMSAP1 CAMSAP2 CANT1 CAPG CAPN11 CAPN15 CAPN3 CAPN6 CAPN7 CAPNS1 CAPZA2 CARD10 CARF CASC3 CASK CASKIN2 CASP5 CASS4 CASZ1 CAV2 CBFA2T2 CBFB CBL CBLL1 CBY1 CCDC134 CCDC177 CCDC186 CCDC22 CCDC59 CCL11 CCN4 CCNB2 CCND1 CCNF CCNI CCNL2 CCPG1 CCR2 CCR5 CCS CCT2 CCT3 CCT5 CCT7 CD151 CD320 CD36 CD40 CD46 CD52 CD59 CD7 CD81 CD84 CD8A CDC123 CDC14A CDC20 CDC25A CDC25C CDC27 CDC37 CDC42 CDC42EP1 CDC42EP3 CDC5L CDC7 CDCA3 CDCA8 CDH15 CDH2 CDH5 CDH8 CDH9 CDIP1 CDK1 CDK18 CDK3 CDK5R2 CDK5RAP3 CDKL1 CDKN1A CDKN1B CDO1 CDON CDR2 CDT1 CDV3 CDYL CEBPZ CEND1 CENPA CENPC CENPF CENPU CEP112 CEP162 CEP170 CEP192 CEP295 CEP43 CEP55 CEP57 CEP63 CEP70 CERT1 CFAP74 CGRRF1 CHCHD2 CHEK2 CHERP CHGA CHGB CHI3L1 CHKB CHMP4A CHP2 CHPT1 CHRDL1 CHST11 CHST8 CHSY1 CIAO3 CIB1 CIRBP CIRSR CISH CIT CITED2 CKAP4 CKAP5 CKS2 CLBA1 CLCF1 CLCN6 CLDN10 CLDN7 CLEC11A CLEC1A CLEC2D CLGN CLIC1 CLIC3 CLIC4 CLINT1 CLIP3 CLK2 CLMN CLN3 CLN8 CLTA CLTB CLTC CMAS CMPK1 CNDP2 CNIH1 CNN2 CNOT6 CNOT7 CNOT9 CNP CNTN2 CNTNAP2 CNTRL COASY COBL COBLL1 COG2 COG4 COIL COL13A1 COL3A1 COL6A3 COL9A3 COMMD4 COMMD9 COMT COPB1 COPS5 COPS6 COPS7A COQ2 CORO2B COTL1 COX11 COX15 COX5A COX6B1 COX8A CPE CPNE3 CPNE6 CPSF6 CPTP CRADD CRAT CRCP CREG1 CRIP2 CRK CRLF1 CRMP1 CRTC1 CRY1 CRYBG2 CRYL1 CRYZL1 CS CSAD CSE1L CSF1 CSF2 CSGALNACT1 CSGALNACT2 CSK CSNK1A1 CSNK1G1 CSPG5 CSRNP2 CST3 CSTB CSTF2T CTBS CTC1 CTDSP2 CTLA4 CTNNAL1 CTNNB1 CTNND1 CTNS CTPS1 CTR9 CTSC CTSE CTSL CTSO CUEDC1 CUEDC2 CUL1 CUL2 CUL3 CUL7 CUL9 CWF19L1 CXADR CXCL1 CXCL10 CXCL12 CXCL14 CXCL8 CXCL9 CYBA CYBRD1 CYC1 CYCS CYP20A1 CYP2E1 CYP3A4 CYP46A1 CYP51A1 CYP7B1 CYREN CYRIB CYTH2 DAG1 DALRD3 DARS1 DAZAP2 DBF4 DBI DBNDD1 DBR1 DCAF1 DCAF10 DCAF8 DCK DCLK2 DCLRE1A DCPS DCTD DCTN5 DDB1 DDHD2 DDX1 DDX10 DDX11 DDX23 DDX3X DDX46 DDX47 DDX50 DEK DELE1 DENND6B DESI2 DET1 DFFA DGCR8 DGKZ DGUOK DHFR DHODH DHRS11 DHRS7 DHX15 DHX35 DHX9 DIAPH2 DICER1 DIMT1 DIP2A DIPK1A DIPK2B DKC1 DKK2 DLD DLGAP4 DLGAP5 DMAC2 DMPK DNAH17 DNAI2 DNAI4 DNAJA3 DNAJB5 DNAJB6 DNAJC17 DNAJC22 DNAJC9 DNM1 DNTTIP2 DOC2A DOCK4 DOCK5 DOCK6 DOCK9 DOLK DONSON DPH2 DPH5 DPM1 DPM2 DPP3 DPYSL2 DPYSL3 DRC11 DSG3 DSN1 DSTYK DTX2 DUOX1 DUS1L DUS2 DUS4L DUSP10 DUSP26 DUSP6 DUSP7 DVL3 DYM DYNLRB1 DZIP3 EAPP EBP ECD ECHDC3 ECT2 EDA EDF1 EDIL3 EDNRA EED EEF1A1 EEF1D EFCAB14 EHBP1 EHD2 EHD4 EHMT1 EIF2S2 EIF3B EIF3G EIF3I EIF4A1 EIF4A3 EIF4B EIF4EBP1 EIF4EBP2 EIF4G2 EIF5 EIF6 ELAVL1 ELAVL3 ELK1 ELK3 ELMO3 ELOA ELOVL6 ELP4 EMCN EMP1 EN1 ENAH ENDOU ENO1 ENOSF1 ENPEP ENTPD1 ENTPD6 ENY2 EPAS1 EPB41L4A EPHA5 EPHB1 EPHB3 EPOR EPRS1 ERAL1 ERBB2 ERC1 ERCC6L ERG28 ERH ERICH1 ERLIN1 ERMAP ERN1 ERO1A ERP29 ERP44 ESRRG ETF1 ETFB ETNK2 ETV4 ETV6 EVL EWSR1 EXOG EXOSC7 EXOSC8 EXOSC9 EXTL1 EXTL3 EYA3 EZH2 F10 F12 F13A1 FADS1 FAH FAIM FAM111A FAM114A2 FAM120A FAM149B1 FAM171A1 FAM184A FAM20B FAM53B FAM53C FANCC FANCG FASTKD4 FAT2 FAU FBXL18 FBXO7 FBXW11 FBXW2 FCER1G FCGR2B FCGR2C FCGR3B FCHSD2 FDFT1 FDPS FER FERMT1 FERMT2 FEZF2 FGF12 FGF7 FGFBP1 FGR FH FHL2 FKBP10 FKBP1A FKBP3 FKBP4 FKBP9 FKRP FLAD1 FLNA FLOT2 FN1 FN3KRP FNBP1 FNBP4 FNDC3B FOLR3 FOSL1 FOXM1 FOXRED2 FPR2 FRG1 FRMPD4 FSTL1 FSTL3 FTSJ1 FUBP3 FUS FXN FXR2 FXYD7 FZD2 FZD9 G3BP1 G6PC3 GABBR2 GABPB1 GABRA2 GABRA3 GABRA4 GABRB1 GAD2 GADD45A GALE GALNT1 GALNT10 GAPVD1 GATD3 GBX2 GCC2 GCLM GCNT1 GDAP2 GDF15 GDPD2 GDPD3 GEMIN2 GEMIN6 GFPT1 GFUS GGNBP2 GIMAP4 GINS2 GINS4 GIPC2 GJA5 GLB1 GLG1 GLI2 GLMN GLRB GLRX3 GLRX5 GLS GLT8D1 GLUD1 GLUL GLYAT GMDS GMFB GMNN GNA13 GNAI2 GNAI3 GNAS GNAZ GNB2 GNG10 GNG5 GNPAT GOLGA7 GOLPH3 GOLPH3L GPATCH2L GPI GPN2 GPNMB GPR107 GPR20 GPR3 GPR63 GPR65 GPR87 GPRASP1 GPS1 GPSM2 GPX4 GREB1L GRIK4 GRIN1 GRN GRSF1 GRTP1 GRWD1 GSDMB GSTA1 GSTA4 GSTK1 GSTZ1 GTF2IRD1 GTPBP2 GTPBP3 GTPBP8 GTSE1 GZMA H1-2 H1-3 H2AC18 H2AC8 H2AX H2BC11 H2BC9 H3-3B H6PD HAT1 HAUS4 HAX1 HBP1 HCCS HCFC1R1 HCN2 HDAC2 HDHD5 HEATR1 HEATR3 HEATR6 HELLS HEMK1 HEPH HERC3 HERC5 HGH1 HIC1 HIGD1A HIGD2A HINT1 HIPK3 HK3 HLA-DQA1 HLA-E HLTF HMBS HMG20B HMGCS1 HMGN1 HMGN2 HMGN3 HMGN4 HMMR HMOX1 HNMT HNRNPA1 HNRNPA2B1 HNRNPD HNRNPDL HNRNPF HNRNPK HNRNPM HNRNPU HOPX HOXA10 HOXA6 HP1BP3 HPCA HPS1 HRH3 HRK HSD17B11 HSF2 HSP90AA1 HSP90B1 HSPA14 HSPA5 HSPA9 HSPB1 HSPB6 HSPD1 HSPE1 HYAL1 HYAL2 IBTK ICAM5 ICMT ICOSLG IDE IDH2 IDH3A IER3 IFFO1 IFIT2 IFITM2 IFNAR1 IFNGR2 IFT22 IFT27 IFT38 IFT74 IGBP1 IGF1 IGF2R IGFBP4 IGFBP6 IGFBP7 IL10 IL13RA2 IL15RA IL16 IL18R1 IL1R1 IL1RAPL1 IL24 IL27RA IL36R ILK IMP3 IMP4 IMPA2 IMPDH1 IMPDH2 ING1 ING3 INPP5D INSR INTS14 INTS6 IPO13 IPO5 IPO7 IQCB1 IQGAP2 IQSEC3 IRAK3 IRF6 ISOC1 ITFG1 ITGA4 ITGB2 ITGB3BP ITGB6 ITGB7 ITM2B ITPA ITPKA ITPKC ITPR3 ITPRID2 IZUMO4 JADE1 JADE2 JAG1 JAG2 JCAD JMJD4 JPH2 JPT1 KALRN KARS1 KAT6A KATNA1 KCNA1 KCNAB1 KCNH6 KCNIP2 KCNJ10 KCNJ2 KCNJ9 KCNK10 KCNK12 KCNK15 KCNK2 KCNMA1 KCNMB1 KCNQ2 KCTD14 KCTD17 KCTD9 KDELR1 KDELR2 KDM6A KDM8 KDR KEAP1 KHDRBS1 KIAA0319L KIAA0513 KIAA0930 KIAA1549L KIF11 KIF13B KIF14 KIF17 KIF1A KIF1B KIF20A KIF20B KIF23 KIF2C KIF5A KIFC1 KITLG KLF12 KLHDC2 KLHL27 KMO KNL1 KNTC1 KPNA5 KPNA6 KPNB1 KRR1 KRT17 KRT18 KRT31 KRT32 KRT37 KRT7 KRT9 L3MBTL1 LAD1 LAMB1 LAMB4 LAMC1 LAMC3 LAMP3 LANCL2 LARP1 LARP4B LASP1 LATS1 LCMT2 LCOR LCP2 LDAF1 LDB3 LDHB LEF1 LGALS1 LHPP LILRB2 LIMK1 LIMK2 LIMS2 LIPA LMAN2L LMNB2 LMO3 LNPEP LPAR6 LPCAT3 LPGAT1 LPXN LRFN3 LRIF1 LRIG1 LRP12 LRP2 LRPAP1 LRRC1 LRRC49 LRRC59 LRRK1 LRRN2 LRRTM4 LSM1 LSM14B LSM3 LSM4 LSM8 LUC7L LUZP1 LY96 LYPLA1 LYRM1 LYST LZTR1 MACF1 MACIR MAD2L1 MAF MAFF MAGED1 MAK MAN1B1 MAN1C1 MAN2C1 MANBA MAP1A MAP1LC3B MAP1S MAP2K2 MAP2K3 MAP2K4 MAP3K10 MAP3K12 MAP3K2 MAP3K6 MAP4 MAP4K2 MAP4K3 MAP4K4 MAP7D1 MAP7D3 MAPK6 MAPK7 MAPK9 MAPRE1 MAPRE3 MARK1 MARK2 MAST2 MAST4 MAT2A MAU2 MAX MAZ MBNL1 MBTPS1 MC4R MCC MCF2 MCL1 MCM10 MCM6 MCM9 MCPH1 MCRS1 MDH1 MEA1 MED21 MED25 MEGF6 MEOX2 MEPCE MEST MET METAP1 METRN METTL17 METTL5 MFAP4 MGA MGAT2 MGAT4B MGST2 MICA MICB MID1IP1 MID2 MIER2 MIF MINPP1 MIOS MIS18A MKKS MKNK2 MLC1 MLEC MLH3 MLPH MLYCD MMP2 MMP27 MMP28 MOB3B MOCS2 MOXD1 MPHOSPH10 MPHOSPH6 MPHOSPH9 MPV17 MPZL1 MPZL2 MR1 MRFAP1L1 MRM3 MRPL11 MRPL12 MRPL15 MRPL17 MRPL19 MRPL2 MRPL24 MRPL28 MRPL3 MRPL39 MRPL40 MRPL42 MRPL49 MRPL9 MRPS12 MRPS16 MRPS2 MRPS30 MRPS31 MRPS33 MRPS34 MRPS7 MRTFB MRTO4 MSL3 MSMO1 MSN MSRB2 MSX1 MT1E MTA1 MTCH2 MTDH MTM1 MTMR3 MTMR4 MTRR MTSS2 MVK MXD1 MXD4 MYBPC1 MYC MYCBP MYDGF MYF5 MYL4 MYL5 MYL9 MYLIP MYO10 MYO19 MYO1C MYO1F MYO7A MYOZ1 N4BP3 NAA50 NABP1 NAGK NAMPT NAP1L1 NASP NAV3 NBN NCAN NCAPG NCAPG2 NCBP1 NCKAP1L NCOA6 NCR3 NCSTN NDRG2 NDRG3 NDST3 NDUFA3 NDUFA5 NDUFAF3 NDUFB1 NDUFB5 NDUFB6 NDUFC1 NDUFS3 NDUFS4 NDUFS8 NECTIN1 NEK4 NELFCD NENF NETO2 NF2 NFASC NFE2L1 NFE2L2 NFIB NFIC NFIX NFKBIA NFX1 NFYC NGLY1 NHP2 NIF3L1 NIPAL3 NIPBL NIPSNAP1 NIPSNAP2 NIPSNAP3B NIT1 NIT2 NKG7 NKX3-1 NLE1 NLGN1 NLRP1 NMB NME3 NME4 NMNAT2 NMT1 NOAZFP NOC2L NOL6 NOL9 NOLC1 NOP10 NOP56 NPDC1 NPLOC4 NPM1 NPTX1 NPTX2 NPY NQO1 NR2F2 NR2F6 NR3C2 NR5A2 NRAS NRDC NRDE2 NRF1 NRG2 NRIP1 NRL NRXN1 NSF NSL1 NT5DC2 NT5E NT5M NTF3 NTM NTRK3 NUBP1 NUCLEOLIN NUDCD3 NUDT1 NUDT15 NUDT18 NUDT6 NUMB NUP160 NUP214 NUP37 NUP62 NUP62CL NUP85 NUPR1 NUSAP1 NVL NXF3 NXPH3 OARD1 OAZ1 OGA OGG1 OGN OPCML OPTN OR10H3 ORC1 ORC2 OSBPL10 OSBPL9 OXR1 OXSM P3H4 PA2G4 PACC1 PACS1 PACS2 PAFAH1B3 PAFAH2 PAICS PALM PALS1 PAN2 PAOX PAPPA PARD6A PARL PARP1 PARP11 PARP16 PARP2 PARPBP PASK PATZ1 PAXIP1 PCBD1 PCBP4 PCCB PCDH12 PCDH8 PCDHA9 PCDHB3 PCDHB6 PCGF3 PCIF1 PCLAF PCMT1 PCNA PCNX4 PCYT1A PDCD10 PDCD1LG2 PDCD2 PDE1B PDE5A PDE6B PDGFRA PDHB PDK2 PDLIM2 PDS5A PDS5B PDYN PEBP1 PEG10 PELI1 PEPD PEX1 PEX10 PEX13 PEX16 PEX7 PFAS PFDN1 PFDN2 PFKP PFN1 PGAM1 PGD PGGT1B PGM5 PGRMC1 PHB1 PHC2 PHF20 PHGDH PHIP PHKG1 PHLDB1 PIAS4 PIGF PIGH PIGO PIGR PIGV PIGZ PIK3C2B PIK3C3 PIK3CA PIK3CD PIK3R4 PIM2 PIN1 PITPNB PITRM1 PKD1 PKD2 PKN2 PLA2G15 PLA2G4A PLA2G6 PLA2R1 PLAG1 PLBD1 PLCB1 PLCH1 PLD1 PLEK2 PLEKHA5 PLEKHA6 PLIN2 PLIN3 PLPPR1 PLTP PLVAP PLXNB3 PMM2 PMPCB PMS1 PMVK PNMA1 PNMA2 PNOC PNPLA2 PNPLA4 PNPO POGLUT2 POLA2 POLD1 POLD2 POLDIP3 POLL POLR1C POLR2B POLR2F POLR2H POLR2I POLR2L POLR3C POLR3D POLR3F POMP PON2 POP4 POP7 POT1 POU3F1 POU6F1 PPARA PPARGC1A PPAT PPCDC PPIA PPIF PPIH PPP1CA PPP1CB PPP1CC PPP1R12B PPP1R3C PPP2R1A PPP2R2A PPP2R5E PPP3CB PPP3CC PPP4R1 PPP5C PPP6C PPP6R3 PPT2 PRAF2 PRC1 PRCP PRDM5 PRDX1 PRDX4 PRDX6 PRIM2 PRKAB1 PRKAB2 PRKAG1 PRKAR2A PRKCA PRKCSH PRKCZ PRKG1 PRKN PRKRA PRLR PRMT1 PROM1 PRORP PROSER1 PRPF18 PRPF19 PRPF4 PRPF40A PRR7 PRRX2 PRUNE1 PRUNE2 PRX PSAP PSEN1 PSIP1 PSMB1 PSMB3 PSMB5 PSMB6 PSMB8 PSMB9 PSMC1 PSMD11 PSMD2 PSMD3 PSMD4 PSMD8 PSMD9 PSME1 PSME2 PSMG1 PSMG2 PSRC1 PTBP1 PTER PTGES3 PTGIR PTK2 PTMA PTOV1 PTP4A2 PTPA PTPN12 PTPN13 PTPRCAP PTPRF PTPRG PTPRH PTPRK PTTG1IP PUM3 PUS1 PXDC1 PXDN PXN PYCR3 QDPR R3HCC1 RAB11A RAB11B RAB11FIP2 RAB20 RAB22A RAB27A RAB2A RAB3A RAB4B RAB5IF RABEP1 RABEPK RABGGTB RAC3 RACGAP1 RAD23B RAD50 RAD54L2 RAD9A RAE1 RALGPS1 RALGPS2 RALY RAMP1 RAMP2 RAN RANBP17 RANBP6 RAPSN RASA2 RASAL1 RASGRP2 RASGRP3 RASSF2 RASSF4 RB1 RBBP4 RBBP8 RBKS RBM22 RBM25 RBM28 RBM42 RBMX RBP4 RBX1 RCAN2 RCHY1 RCN2 RCOR1 RDX RECQL RECQL4 REEP4 REM1 RENBP REPIN1 REST RETREG3 REV3L RFC1 RFC3 RFC4 RFNG RFTN1 RFX5 RGCC RGP1 RGS14 RHBG RHCE RHEB RHOQ RHOT1 RIBC2 RIC8B RIMBP2 RIMS3 RING1 RIOK2 RIT2 RITA1 RMDN3 RNASE1 RNASEH1 RNASEH2A RND2 RNF10 RNF111 RNF114 RNF128 RNF130 RNF31 RNF39 RNF4 RNMT RNPS1 ROCK2 RORC RPA1 RPA2 RPAP1 RPAP2 RPIA RPL11 RPL13A RPL15 RPL19 RPL23A RPL30 RPL31 RPL32 RPL34 RPL35A RPL36 RPL36AL RPL37A RPL41 RPL5 RPL6 RPL7A RPL8 RPLP1 RPN1 RPN2 RPP30 RPP38 RPP40 RPRD1A RPRD2 RPS12 RPS14 RPS15A RPS16 RPS19 RPS24 RPS27 RPS27L RPS3A RPS4Y1 RPS6 RPS6KA4 RPS6KA6 RPS9 RPUSD2 RRAD RRAGC RRP1B RSAD1 RSRC1 RSRP1 RTCB RTN2 RTN3 RTRAF RUFY1 RUNX1T1 RUSC1 RUSF1 RUVBL1 RUVBL2 RWDD1 RWDD2A RWDD2B RYR3 S100A13 S100A14 S100A4 S100A5 S100A6 S100A8 S100B S100P SAC3D1 SACM1L SACS SAE1 SAFB SALL2 SAMD14 SAMD9 SAR1A SARAF SBSPON SCAF11 SCAMP5 SCAND1 SCAP SCCPDH SCEL SCGB1D2 SCN4A SCNN1D SCO2 SCP2 SDAD1 SDC1 SDC3 SDCBP SDHC SDHD SEC13 SEC14L5 SEC24A SEC24B SEC24D SEC31A SEC61A1 SEC61G SECISBP2L SECTM1 SEH1L SELP SELPLG SEMA3A SEMA4A SEMA4D SEMA6C SEMA6D SEPHS1 SERINC3 SERP1 SERPINB13 SERPINB3 SERPINB6 SERPINE1 SERPINE2 SERPINI1 SETD2 SETD4 SETD5 SETD6 SETDB1 SEZ6L2 SF3B1 SF3B3 SF3B5 SFN SFPQ SFSWAP SFT2D2 SFXN1 SGSM3 SH2D2A SH3BP4 SHANK2 SHB SHCBP1 SHTN1 SIGIRR SIKE1 SIM1 SINHCAF SIRT4 SIRT5 SKA1 SKIC2 SLC15A2 SLC1A2 SLC22A5 SLC23A2 SLC25A10 SLC25A23 SLC25A4 SLC25A5 SLC25A6 SLC27A5 SLC27A6 SLC28A3 SLC29A2 SLC2A11 SLC2A3 SLC2A8 SLC30A5 SLC35A5 SLC35B1 SLC35C1 SLC35F2 SLC35F6 SLC38A6 SLC39A8 SLC3A2 SLC44A4 SLC49A3 SLC4A7 SLC52A1 SLC67A1 SLC6A16 SLC6A8 SLC7A1 SLC7A11 SLC8A1 SLC8A2 SLC8B1 SLC9A2 SLCO1C1 SLCO2A1 SLIRP SLPI SMAGP SMAP1 SMARCC1 SMARCD1 SMARCD2 SMARCE1 SMC4 SMG5 SMG7 SMNDC1 SMPX SMYD5 SNAP29 SNAPC3 SNF8 SNRNP200 SNRNP25 SNRPA SNRPA1 SNRPB SNRPC SNRPD1 SNRPE SNRPF SNRPG SNRPN SNW1 SNX13 SNX16 SNX17 SNX27 SNX6 SOD3 SORBS1 SORD SOS1 SOSTDC1 SOX12 SOX13 SP4 SPAG5 SPAG9 SPARC SPATS2L SPC25 SPCS1 SPCS3 SPDL1 SPEG SPI1 SPIN1 SPINT2 SPON2 SPOP SPOUT1 SPR SPRED2 SPTBN2 SPTBN5 SRCAP SREK1IP1 SRM SRP54 SRP72 SRPRB SRPX SRSF11 SRSF7 SSB SSBP2 SSNA1 SSR2 SSRP1 ST7 ST8SIA3 STAMBP STARD13 STARD3 STARD5 STAT5A STAT6 STC1 STEEP1 STIL STK17A STK38 STK4 STMN1 STOML2 STRN STS STT3A STX3 STX8 STXBP1 STXBP5L SUCO SULF1 SUMO3 SUPT16H SUPT20H SUPV3L1 SUV39H2 SUZ12 SV2A SVEP1 SYMPK SYN1 SYNCRIP SYNGR2 SYNJ1 SYNPO SYNRG SZT2 TAB2 TAC1 TACC2 TACC3 TADA3 TAF1C TAF6 TAGLN2 TALDO1 TANC2 TAP1 TASL TBC1D1 TBC1D17 TBC1D30 TBC1D5 TBCC TBKBP1 TBL1X TBP TBR1 TBX1 TBX5 TBX6 TCEA2 TCEAL2 TCEAL4 TCERG1 TCIM TCP1 TDP1 TDRKH TECR TEFM TELO2 TEP1 TES TESK2 TFAM TFDP1 TFPI2 TFPT TFR2 TFRC TGM3 THADA THAP10 THBS1 THOC7 TIAL1 TICAM1 TIMM10 TIMM44 TIMM50 TIMM8A TIMM8B TIMM9 TINAGL1 TINF2 TIPIN TIPRL TJAP1 TK1 TK2 TLCD3A TLK1 TLK2 TLR5 TLR7 TM2D3 TM4SF5 TM9SF3 TMBIM4 TMCC2 TMCO1 TMED1 TMED10 TMEM109 TMEM14B TMEM151B TMEM158 TMEM164 TMEM165 TMEM258 TMEM33 TMEM35A TMEM43 TMEM45A TMEM59L TMEM97 TMEM9B TMOD2 TMPO TMSB10 TNFAIP2 TNFRSF10B TNFRSF11A TNFRSF17 TNFRSF21 TNFSF12 TNFSF14 TNFSF15 TNMD TNNI3K TNNT1 TOM1 TOM1L2 TOMM20 TOMM70 TOP1 TOR1A TP53 TP53BP2 TP63 TP73 TPD52 TPI1 TPK1 TPM1 TPP1 TPX2 TRAF5 TRAIP TRAK2 TRANK1 TRAPPC12 TRAPPC3 TRAPPC6A TRAPPC8 TRAPPC9 TRDMT1 TRIB3 TRIM13 TRIM23 TRIM24 TRIM28 TRIM31 TRIM32 TRIM37 TRIM46 TRIM62 TRIO TRIP11 TRIP13 TRMT112 TRMT13 TRNAU1AP TROAP TRPC6 TRPM1 TRPS1 TRPV4 TSC22D4 TSGA10 TSLIG2 TSLIG3A TSPAN14 TSPAN3 TSPAN4 TSPAN7 TSPAN8 TSPO TSR1 TTC1 TTC19 TTC27 TTC31 TTC33 TTI2 TTK TTLL1 TTLL7 TTYH1 TUBA4A TUBB TUBB2A TUBB3 TUBB4B TUBG1 TUT4 TUT7 TXNDC9 TXNRD1 TYK2 TYMS UBA2 UBA5 UBE2A UBE2D2 UBE2E1 UBE2I UBE2S UBE2Z UBE3C UBFD1 UBL3 UBL5 UBN1 UCP2 UGCG ULBP2 UMPS UNC93A UPB1 UPK1A UPP1 UQCC1 UQCR10 UQCRB URB2 URM1 UROS USF2 USP10 USP14 USP22 USP33 USP4 USP46 USP8 UST UTP11 UTP20 UTP6 VANGL1 VAPA VAPB VAT1 VAV2 VCAN VCPIP1 VDAC1 VDAC2 VEGFA VGLL4 VILL VIM VIPAS39 VIPR2 VLDLR VPS11 VPS13A VPS26A VPS28 VPS39 VPS41 VPS4B VPS72 VRK1 VTI1B WASHC4 WDCP WDR1 WDR12 WDR18 WDR26 WDR3 WDR59 WDR74 WDR82 WDR91 WHR1 WLS WNT5B WTAP WWP1 WWTR1 XBP1 XPO7 XYLT1 YBX1 YEATS2 YIPF4 YJU2 YKT6 YLPM1 YME1L1 YTHDC1 YTHDF1 YTHDF2 YWHAB YWHAE YWHAQ ZBP1 ZBTB14 ZBTB3 ZBTB7A ZC2HC1C ZC3HAV1 ZCCHC10 ZCWPW1 ZDHHC11 ZDHHC18 ZDHHC24 ZDHHC6 ZEB1 ZER1 ZFHX2 ZFP37 ZFR ZHX2 ZKSCAN1 ZKSCAN4 ZKSCAN8 ZMAT4 ZMYM2 ZNF10 ZNF135 ZNF142 ZNF143 ZNF146 ZNF154 ZNF174 ZNF185 ZNF197 ZNF207 ZNF211 ZNF217 ZNF234 ZNF248 ZNF266 ZNF277 ZNF324 ZNF34 ZNF343 ZNF384 ZNF395 ZNF440 ZNF444 ZNF451 ZNF460 ZNF473 ZNF484 ZNF500 ZNF576 ZNF609 ZNF614 ZNF623 ZNF672 ZNF675 ZNF696 ZNF74 ZNF750 ZNF804A ZNF821 ZNF862 ZRSR2 ZSCAN32 ZWILCH
